Paper: PMC11392816
Source: Rummagene, which extracts columns of genes from supplementary tables. Genes are given as human symbols even where the study used another organism, and not in the table's order.

Column: 41556_2024_1468_MOESM3_ESM.xlsx-Supplementary_Table_4-Supplementary_Table_4_siRNAs_for_gene_knockdown_of_human_cells
Genes (26): AHCY, AMD1, ARG1, ARG2, ATG5, ATG7, BHMT, CBS, CTH, DHPS, DOHH, EIF5A, EP300, GNMT, HADHA, HADHB, MAT2A, MTAP, MTR, PAOX, SAT1, SIRT1, SMOX, SMS, SRM, ULK1

Column: 41556_2024_1468_MOESM3_ESM.xlsx-Supplementary_Table_5-Supplementary_Table_5_Primers_for_gene_expression_analysis_of_human_cells
Genes (17): AMD1, ARG1, ATP13A2, ATP13A3, DHPS, DOHH, EIF5A, GNMT, MAT2A, MYC, OAZ1, ODC1, PAOX, SAT1, SMS, SRM, YAP1
